Paper: PMC6761150
Gene lists read by software from the paper's tables and supplementary files (Rummagene). Names were converted to human gene symbols, whatever the organism studied; row order is not kept.

Column: 41467_2019_12384_MOESM4_ESM.xlsx-Figure_3a-MS-Gene_Symbol
Caption: ChIP-sequencing data have been deposited into the Gene Expression Omnibus with the accession codes GSE**1**  Source Data
Genes (1502): ATP2A1, ALB, P4HB, EIF2S3, NRAS, SEC23A, EXOSC6, RPL27, SET, CAP1, ARPC4, MYO5A, ATP1B3, ARPC1B, WBP11, GNAL, HSD17B12, H2AC1, TUBA1C, HNRNPA1L2, PDHA1, PNKD, GAPDH, LBR, VIM, MRPS34, H2AC25, FASN, KPNA4, CISD2, RAB5B, GNL3, PDIA4, RAP2B, USO1, CAPZA2, MYH11, SFPQ, MCM6, BRCC3, SLC25A6, DHX9, ALDOC, NAMPT, RPL23, HCK, SLC3A2, TMOD3, SYNCRIP, CS, NONO, KIF18B, NCAPH, TMEM109, ACSL3, H2AC21, H1-6, TMOD1, PGM2, IMPDH1, SURF4, FYCO1, KRT7, UBR4, MYH1, ILF3, NUP188, HNRNPM, CTNNA2, LYN, DSG2, MRPL50, LUC7L, SNRNP40, CASP14, RPL3, PDIA3, SRSF5, HK3, RPL10, AGK, HNRNPR, NDUFA9, IL23R, ZW10, INA, PSMA4, RAB33B, H2BC12, CTNNA1, NOP58, NDUFS1, EIF4G1, BLK, PRDX1, ACLY, COPB2, EIF3A, PFN1, GAPVD1, DHRS7, FGFR2, DNAJC3, ILF2, NDUFS8, STIP1, CNTNAP4, H2BC1, SNRPC, ANXA2, CCHCR1, PGK1, MRPS35, DNM1, SRP14, EIF5A, HSPA9, SSR4, RAB6B, CHTOP, H2BC17, ATP2B2, HNRNPK, APRT, LDHAL6B, ARF3, KPNA2, MARCKSL1, EIF2B1, LARP1, IKBIP, MYL6B, ANKRD17, HSPA6, CCDC88A, SUB1, MVP, CTPS1, LDHA, ALDH1B1, MYH7, MRPL18, ATP2A2, DDRGK1, ACTG1, KRT24, H2BC3, H2BC15, RPS9, CDK14, NUP210, SNRPD3, MCU, S100A7, TECR, MYO1C, GALK1, ARPC5, HADH, ACTN2, NDUFB4, CCT4, TSLIG3A, MIF, WDR5, UQCRFS1, DCP1A, TCP1, STT3A, MYH2, H2BC14, PRKCSH, NCSTN, ERGIC1, TMEM205, HSPA4L, PSMD11, KCNH1, SMARCC2, RB1CC1, FLNB, RPL21, TMCO1, HNRNPD, KPNB1, TUBB4A, SUMO4, YWHAG, P4HA2, EEF1B2, GTF2I, ATP2B4, POTEF, SMC2, DLD, YWHAH, GRHPR, EIF3E, BANF1, KIF5A, SRP68, IK, PPIE, KRT10, PRKAG1, TMEM43, PRDX5, PPP1CB, HSDL2, BTN3A1, DDOST, LDHC, PRIM1, NUDC, MXRA7, NDUFS4, RPS16, RPL18, CMPK1, TPM1, RPS15, CFL1, EFHD2, NUP133, LRRFIP1, C19orf25, SNRPD1, SLC2A1, RPL5, MRPS17, KRT14, HELLS, TUBAL3, IARS1, PPP6R3, PUM2, KRT3, UBTF, DDX39A, INPP5A, UGGT1, CHORDC1, RAB8A, EIF4A3, HYOU1, RPL31, TUFM, AK2, ATP6V1B2, RPL18A, CDK16, GRPEL1, TWF1, STX12, SEC23B, MRPS27, PSMD2, CTCFL, KRT6B, LIMA1, PMPCA, UBA52, RPL11, GAR1, AHCYL1, RPSA, LCK, EMC2, H2BC26, TIAL1, HSD17B10, RPL36A, CEBPZ, CORO1B, PFKP, HNRNPA0, RPS7, RAB30, PPIB, H2AZ1, OSTC, POLR2E, KTN1, GTPBP1, RPL27A, RPL7A, GLUD1, SCCPDH, KRT72, SEC61A1, CLASP1, TPP1, RAB3C, RCN2, XPO1, NDUFV2, CSNK2A2, GPI, PSMC6, ATP1A1, S100A13, ERH, RGPD2, ARHGEF2, DAZAP1, ATP5MG, C4orf50, RBBP4, RPL15, RBMX, RAN, EIF3D, SEC11A, SF3A3, PTMA, MYH3, MRPS22, PRKAR2A, KRT1, AGL, ATP5F1D, CALML3, H2AC12, ADAP2, GFAP, NCAPG2, DNAJA3, TMX1, RPS27L, IPO11, MTX1, GLOD4, TUBB4B, DDX50, SEPHS1, CSE1L, HEATR1, DBN1, EIF3CL, NDUFA12, PSMC5, MAN1A2, SMC4, UBAP2L, KDELR2, CUL4A, NUP155, ANKRD61, DSP, H2AZ2, CCDC124, ENY2, PICALM, PPIL3, DDX39B, MRPL21, SLC7A5, ACTG2, KIF22, DYRK1B, COPB1, TAS2R10, ACTN4, HNRNPAB, KRT27, PCK2, PRPF19, AKAP9, UPF1, VCL, MSH6, TAF15, BASP1, TUBB, EMC1, ACAT1, SSBP1, PRPF8, OXSR1, KRT32, NAP1L4, EMILIN1, MRPL44, CERS2, LUC7L2, SPDL1, HSP90AA1, SEC31A, KRT75, MYO5B, YBX2, RPS19BP1, RPA2, RAB6A, RPS20, VKORC1L1, EEF1A2, TPI1, PRKAA1, CDK2, LYZ, LMNA, RAB10, SAE1, CDK12, RPL28, DSG1, PKM, RPL13, DDX41, AP2A1, ARHGAP21, PSME2, LCP1, CLTB, PLEC, SMARCD3, MPC2, AMOT, FGFR4, KPNA7, VAPB, TSN, ADAR, C1QBP, MYO1A, PABPN1, CWC22, TFAM, PSMD6, EIF4G2, PRPS1, YWHAQ, RPL37A, HSD17B4, KRT76, ATP5ME, KRT15, ACTR3C, HSPA8, RPL9, KRT16, RPL22, UTP14C, DDX18, KRT79, AARS1, CLASP2, HNRNPCL1, PDCD6IP, KRT4, PLIN2, ARF4, RPS4Y2, PGAM4, CSNK2B, DLST, TWF2, BID, GOLM2, FGFR3, HSP90AB1, DES, TUBA4B, ATP1A4, PCMT1, BCS1L, DPM1, PSMA8, TIA1, USP9Y, MYO6, RBBP7, CORO1C, EXOSC4, ECHS1, PPP1CA, POTEE, PSMD10, TIMM13, SRSF4, RBL2, H1-2, NDUFA2, DCAF7, GNAT1, PSME3, NUP62, RPS25, H2AC20, HDAC1, LRWD1, EIF3B, MRPL39, SIGMAR1, SLC25A3, SLC2A3, SEC63, SSR1, PPP4R4, CLPX, ALYREF, ENO1, PHB1, CTNNB1, PRPS1L1, SLC25A1, ATIC, MAGT1, PTCD3, ANP32E, ARID1A, ACTA1, SAAL1, CAPRIN1, TRIM21, AARS2, TOP1, ST13, PYGM, TIMM50, AP2B1, RFC3, ALDOB, MYO1B, PRDX6, NUP107, TPD52L2, ADRM1, SNRNP200, SNRPF, TUBB1, CIAO2B, TCHH, XPNPEP3, COX5A, FLNC, TNPO3, KRAS, FLOT2, TNRC6B, RAB37, ANXA6, AIFM1, CD81, DDX21, DFFA, U2AF2, GNAT3, TMEM126A, SMARCA4, ZC3HAV1, HK2, TSPO, HIGD1A, ABCD3, ANK2, NUP93, PDS5B, ULBP2, GPR180, YIF1B, MYH6, KPRP, NOMO1, MMS19, FLII, SLC25A13, KRT17, EIF1, RPL23A, CKAP4, PCBP2, PSMC3, ZC3HC1, CDK18, ANP32B, DNAJC10, RAB3B, ASB7, ARPC2, TRAP1, KRT9, TPR, HPRT1, H1-4, FBLL1, ARL8A, IPO7, KRT25, GFPT1, KRT36, VDAC1, PSMA7, FEN1, MPRIP, H1-0, SRSF11, EIF4A1, KRT71, HNRNPF, KRT5, PSMD13, EP300, IQGAP3, RUVBL1, PES1, TPM4, RBM15B, MT-ATP6, SNRNP70, PHB2, SUMO3, PKLR, CALU, VPS52, NEFM, TPM2, HNRNPA3, SRSF3, ACTL6A, GAPDHS, ACTN3, FARSB, YARS1, CLTC, BCLAF1, NDUFA10, KRT84, PABPC3, SAMM50, MAPRE2, BCCIP, PCBP1, H1-3, MFGE8, CDK5, ZNF512, TMPO, POLRMT, SF1, ATP2B1, CCNC, NOP16, FBL, ATP12A, FAF2, H3-5, MARCKS, COPG2, RPN2, SPCS2, XRCC6, BZW1, SCRIB, MTDH, MTPAP, UBE3C, GNA12, ZNF365, MYH9, PFKL, RPS19, NCAPD2, ACTB, SLIRP, KRT35, IGF2BP1, DDX54, RAE1, CSTB, DDX3X, LSR, TIMM44, BTF3, KRT19, DDX1, NUDT1, ZRANB2, EIF2S2, H1-1, GADD45GIP1, MYH7B, CCT7, RAB5A, CDK6, TOR2A, TRIM28, VDAC2, RAB5C, ESRP2, PEBP1, HDAC2, CARHSP1, EIF5A2, UBE2L3, NUDT21, TEX10, RPS6, SEC16A, PDIA6, RPS4X, GLS, UBB, PCID2, RBMXL1, RPS8, TNPO1, RPL36, CCDC137, SNRPA1, SOD1, SAR1A, RAB35, IPO5, TUBB2A, RPL10A, MTOR, STON2, RPL34, CWC15, DHCR24, ELAVL1, CDKN2A, GTPBP4, CISD1, NXF1, SPECC1L, FGR, TARDBP, KLHL32, VCP, CYB5B, HNRNPH3, SMARCC1, ACTR1A, GEMIN4, NUP85, MYO5C, YBX1, STMN2, STAT5A, NT5DC3, QPCT, SRRM2, PPP1R10, UBC, RPP30, PWP1, SLC25A4, CCT8, ZNF326, SMARCE1, RGPD8, EIF4A2, TUBA1A, ENO2, NUP160, RANBP2, CHD3, XPO7, HSPB1, ACTR1B, PSMD7, RPL17, IGF2BP3, PRPH, CAPZA1, PTRH2, DNAJC19, GNB4, GRSF1, ARL1, ALDH18A1, VASP, KPNA6, IARS2, NPM3, UBQLN1, MYH10, ATP5F1B, SRPRB, ERP29, DDX20, RAB3D, SARNP, NUP153, MBOAT7, RPL10L, MICOS13, OPA1, COPS7B, FAM162A, RAB8B, CD59, CHD6, HNRNPA1, BAG5, KHDRBS1, ACTR2, DNM2, CACYBP, MRPL43, ARGLU1, KRT28, PSMC2, SAR1B, EXOC5, MRPL2, GNAO1, H2AC6, MRPS28, PSMB3, ATP5PB, TFRC, H2AJ, STUB1, RGPD3, XPOT, H2AC7, GGH, KRT31, FKBP4, UTS2, NAP1L1, PABPC1, YWHAE, GNG5, RPLP2, NME1, PSMA1, ARL8B, EIF3G, IMMT, FRMPD3, FARSA, IQGAP2, CLTCL1, APMAP, TMOD2, HARS1, MRPL13, DYNLL1, TBC1D8B, CTTN, LDHAL6A, CREBBP, RAB13, HRNR, EMD, MANF, RRP12, ATP2B3, DYNC1H1, RBM39, CDK15, EIF3I, TUBB8, PA2G4, GDI2, H3-4, NOLC1, SLC2A14, TMED5, RPL13A, HNRNPH2, STRAP, TRMT1L, CILK1, XRCC5, SPTAN1, TUBB2B, FUS, HK1, RPS3A, RPS13, PSAP, BAG2, FLG2, HSPE1, DCTN1, RPS5, ARF1, ATAD3C, ASNS, RAI14, EWSR1, TFG, FYN, CPSF6, DDB1, ACTC1, ZNF207, SUGP2, HSPA4, CDK13, STAT5B, NUP205, MKI67, H2BC18, MCM4, YAE1, LMAN2, TBCA, CYB5R3, RAB12, SNRPD2, DYNC1I2, IDH3B, FOXK1, RGPD1, RPL35, HNRNPC, TUBB3, COX4I1, DYNC1LI1, RPA1, ACTR3, KRT8, PCBP3, RAB2A, SRSF2, RSL1D1, MYH14, ATP5F1C, MYL9, RPL19, EPRS1, ECPAS, U2SURP, WSB1, MSN, KRT20, GNB2, PTBP1, RBM26, EEF1G, CDK17, NIPSNAP1, DYNLL2, LUC7L3, SLC25A11, FLOT1, EIF5AL1, RPL24, PSMC4, RNF213, P4HA1, PSMD1, ATP1A2, TFB1M, RPL36AL, GNAI1, NPEPPS, BAG4, HSDL1, POLD1, RRAS2, CTR9, AGPS, SNRPG, REPIN1, PRPS2, SLC25A31, SLC25A18, JUP, CDK4, MYH13, ETFA, ZMPSTE24, NOC2L, NASP, SAMHD1, AFG3L2, PSMD3, MTHFD2, RPL26, KPLCE, ERLIN1, PDHB, SERPINH1, CHD5, PARP1, DHX30, SPTBN4, KATNAL2, IDH2, AP2A2, RHOC, EIF3M, TMEM100, STARD13, TP53, GNA13, PABPC1L, WDR1, TRIP13, RAB7A, PLBD2, RPS14, GNAT2, RPL30, H2BC5, MTCH2, DYRK1A, SRP72, PYCR1, PPP1CC, CNBP, PRDX3, RPS3, PLAA, ACTBL2, SPCS3, PI4KA, H1-10, PCYOX1, PSMA5, UQCRH, DICER1, MCM5, GTF3C3, POTEI, RPS18, CDK3, TMX2, CALR, KRT77, FGFR1, HSPD1, CAPZB, TUBG2, RPS10, GNB1, EIF2S1, NEFH, PDCD11, SF3B1, LETM1, EDC4, ARPC5L, MYADM, ARPC1A, HMGA2, CUL4B, RBL1, RCC1, KRT80, PGAM5, SF3B2, KRT6A, AIMP2, CAD, UBA1, MYO18A, CNN3, PRDX2, ABCE1, MYL3, PGRMC1, TUBA4A, HNRNPL, SUMO2, VDAC3, CYCS, NUMA1, WARS1, RALY, DSC1, RBM8A, KRT78, URB1, PFDN2, LGALS3BP, RAB15, STX5, TPM3, DHX15, CHD4, RNF2, LDHB, IGF2R, RNF123, RPL7, H2BC9, KRT13, MYH4, PPP2R1A, SUN2, RB1, RFC5, NAT10, EIF4G3, EPPK1, IDH3A, NUP214, PARK7, PGK2, TMED9, HADHA, TJP1, CHMP4B, RAB3A, NSF, ARPC3, WDR75, CCNB2, LAMP2, IPO9, TAGLN2, CAND2, UCHL1, MTHFD1, RAVER1, IRS4, PREB, CDK1, RAB39B, HNRNPA2B1, RBM25, RGPD4, ATP5PO, ABCF2, ATP5MF, RAB21, CCDC57, B2M, AHCY, MRPL48, KRT33B, PABPC4, RPL29, CD47, CPSF1, HUWE1, TMED10, KRT222, TOMM20, AP3D1, COPG1, HMGB1, ATP4A, IQSEC1, HRAS, MT-CO2, FYTTD1, MATR3, PIP, SCARB2, POTEJ, CCT6B, SETX, SRSF6, KRT74, DNM3, NACA, RUVBL2, HSBP1, SLC1A5, CUL1, COX5B, BSG, SND1, DARS1, RPL38, HP1BP3, PSMC1, RHOA, LONP1, HSP90B1, RAB4B, ANXA5, KRT2, MRPL20, ACADSB, RREB1, TXNDC5, H2BC11, FAU, ARF5, ETFB, RPS12, PTGES3, PTBP2, TUBG1, NUP98, EIF3H, IPO4, UBQLN4, DCTN2, PUM1, MRPL47, BLVRA, MYL12A, H2AX, EEF1A1, HNRNPH1, CNOT8, PGAM2, TRMT10C, RPL4, DHRS7B, SMPD4, RRBP1, RAB1B, PIN4, KRT12, NDUFB10, RAB4A, DPY30, MCM3, RING1, RPS2, H2BC13, KIF5B, TRIM24, EIF1B, STOML2, EIF3F, FAM184B, TUBB6, CYC1, NEFL, FUBP1, MRI1, KRT39, HSPA1L, NOMO2, CGN, RPL26L1, SH3PXD2A, UTP14A, MAP2K2, AP3B1, ATP5PD, HMGA1, CCT5, KPNA3, TIMM23, PRPF39, KHSRP, XIRP1, MSH2, S100A9, LRRC59, ATAD3A, PPA2, KRT73, TUBA3E, GNAI3, STRBP, SSR3, NSA2, RALYL, UQCRC2, SLC25A10, FUBP3, SCFD1, C19orf53, RBMXL2, PFKM, ATP6V1B1, AHSA1, MCPH1, ENAH, ATAD3B, HSD17B11, CDK20, CCT6A, TMED2, CTNND1, ANXA1, PDK1, NDUFA13, FANCI, RASA2, CCT3, CDC5L, RPS21, RANGAP1, USP39, SLC25A12, PRKDC, CLIC1, DHCR7, SEC61A2, GLO1, CORO6, GLRX3, DDX55, OSBP, RPN1, HADHB, NCLN, RTCA, PDS5A, FLNA, MYL6, ITGB1, GOLGA4, DCD, RPL32, RRP1, CCNA2, SACM1L, KIF11, LMNB2, HNRNPUL1, SMARCD1, NUCB2, RPL3L, DNAJA1, SLC25A5, AHCYL2, PYGB, XPO5, GSN, LMNB1, OAT, MYH8, ACTA2, MYO3B, DDX3Y, EFHD1, CPSF7, DAP3, CRYAB, SRSF1, COX6C, HSPA2, RPS27A, PDCD5, RPL8, HNRNPU, ARL6IP5, GNAS, RAB39A, H2BC21, PHGDH, G3BP2, RPL35A, SH3BGRL2, CFL2, GTF3C4, PSIP1, RPLP0, PPIA, CIRBP, DIS3, KRT37, LYAR, GLYR1, ME2, LRRC40, CCT2, COPA, ADPGK, GSTP1, DDX17, PAM16, ORC3, RARS1, RPS24, PCNA, KRT26, MAGED2, SMC1A, ETF1, CKMT2, RPS27, RAB1A, C1orf35, LRRFIP2, IQGAP1, XRN2, MRPS18B, PPA1, TCOF1, S100A8, RPL6, MYL1, SFXN1, STMN1, IMPDH2, ATP5F1A, PTBP3, IPO8, MRPL19, KRT38, POP7, TMEM33, ENO3, HSPH1, TUBA1B, RBM4, YES1, SMC3, ACTR3B, AKAP12, EIF3C, CLTA, GYS1, SUCLG1, TOR1AIP1, TKT, EIF5B, HSPA5, SLC25A22, RPL22L1, RPS4Y1, KIFC1, EFTUD2, SDHA, EXOSC7, CDKN2B, YWHAZ, RPS23, RRP1B, GNAI2, RFC1, EZR, DNAJC11, ATP2A3, FIP1L1, MDH2, GRM1, TMEM14C, MDH1, GANAB, RAB43, DDX5, PCBD1, OSBPL8, TRIM25, THRAP3, G3BP1, ALDOA, MYBBP1A, BZW2, ERLIN2, ESYT1, EEF2, USP9X, NPM1, LRPPRC, CCDC18, PYGL, CDK9, WDR47, CKB, PSMA2, TOMM22, TXN, ACTN1, SNRPB, RPL14, RANBP1, ATP1A3, RAB14, SPTBN1, COPS2, SSB, MYO1D, CAND1, YWHAB, SF3B3, RPS15A, PNO1, SFN, MRPL28, MAK, AAAS, SHMT2, PUF60, SLC25A24, MDN1, AIMP1, NDUFA6, KRT18, PIK3R4, RPL12, PRDX4, LPCAT1, CDIPT, MRPL17, UQCRC1, EEF1D, NUCLEOLIN, PSMD14, AHNAK, TRIP4, RPS11, ALDH7A1, ENOX2, SERBP1, CANX, NEDD8, ESRP1, PMPCB, MCM7, RDX, SLC16A1
